Paper: PMC9775397
Gene lists read by software from the paper's tables and supplementary files (Rummagene). Names were converted to human gene symbols, whatever the organism studied; row order is not kept.

Column: biomedicines-10-03165.nxml--Gene
Genes (5): ABCB1, CYP2D6, CYP3A5, DRD2, HTR2A
